Source: Rummagene, which extracts columns of genes from supplementary tables. Genes are given as human symbols even where the study used another organism, and not in the table's order.

Genes (6): CELF2, PTBP1, SRSF5, TARDBP, TIA1, U2AF2
Column: 13054_2016_1454_MOESM1_ESM.docx-0-Table_1S_Minor_allele_and_minor_allele_frequencies_of_genotyped_variants

Paper: PMC5011993
